Paper: PMC11680934
Source: Rummagene, which extracts columns of genes from supplementary tables. Genes are given as human symbols even where the study used another organism, and not in the table's order.

Column: 41598_2024_75722_MOESM1_ESM.xlsx-Ra_Vs_RV-ID
Genes (114): ABCE1, ACTB, AEBP1, AHCY, AKR1B10, AP3D1, ARMCX2, ATG3, ATP1B3, ATP2B1, BCAT2, CCDC80, CCN2, CD9, CDK4, CLEC3B, COG1, COL12A1, COL1A2, COL5A1, COPS2, COPS6, CXCL1, CXCL10, CXCL6, CXCL8, DCLK1, DDX46, DEK, DPM1, DYNC1I2, ECPAS, EIF4G2, EIF4G3, EIF5B, EPDR1, FAF2, FBLN1, FXR2, GALK1, GATD1, GDI1, GFPT1, GNB2, GPX1, GREM1, GSTP1, HCFC1, HLA-B, HNRNPK, HSPB8, IL4I1, INHBA, ITGB5, IVD, LAMB1, LCP1, LETM1, LYPLA2, MACF1, MAP7D1, MCU, MMP13, MSRB2, MYADM, MYO1E, NDUFA8, NID2, NME1, OXCT1, P3H3, PACSIN2, PDK3, PPP2R2A, PPP3R1, PRPF40A, PSMD10, PSMD9, PTGR3, PYCR2, PYGB, RAB18, RHOG, RNPEP, RNPS1, RPL22L1, RPS18, RPS27, RPS3, SCARB2, SDF2, SERPINB6, SLC25A11, SLC25A4, SLC39A14, SRRM2, SRSF11, SRSF2, STXBP1, TFRC, THBS2, TIPRL, TMED7-TICAM2, TMEM43, TNFAIP2, TPBG, TRA2A, UBA3, UBE2L6, VBP1, VPS26A, VPS36, VPS45, ZNF326

Column: 41598_2024_75722_MOESM5_ESM.xlsx-Ra_Vs_UI-ID
Genes (131): ABCE1, ACAA2, ACTB, ADD1, AFG3L2, AGPS, ALYREF, APOA1, APOE, APOL2, ARHGDIB, ARL1, ARPIN-AP3S2, ASS1, ATP1B3, ATP6V0A1, BCL2L13, BMP1, CCT6B, CD47, CD9, CDK4, CEPT1, CHCHD3, CKAP5, CNBP, CNP, CNPY4, COL3A1, COL5A1, COL5A2, COLEC12, COXFA4, CPOX, CSE1L, CSNK2A1, CSTB, CYB5A, DCTN4, DDB1, DPM1, EDF1, EIF3G, EIF3J, EPDR1, FBLIM1, FBN1, FKBP11, FKBP7, FXR2, GALK1, GART, GBP2, GPX1, GPX8, HLA-B, HMOX1, HNRNPH3, IFI16, IFIH1, IFIT2, IFRD1, IKBIP, IL1B, IL36G, IREB2, ITGA11, ITIH2, KRT18, LARP1, LARP4B, LGMN, LSM3, LTBP1, LYPLA1, MCRIP1, MFGE8, MMP14, MRPS23, MYL6, NDUFA8, NDUFS4, NDUFS6, NEDD4, NEK9, NFKB2, NNT, OCIAD1, OSTC, OXCT1, PCOLCE, PDCD6, PFDN1, PIGK, PIN1, PITPNB, PLA2G15, PLBD2, PML, POGLUT1, POGLUT3, PPIF, PRPF40A, PSMB7, PSMD10, PTK7, PYCR1, PYCR2, RAC2, RCN2, RELCH, RIGI, ROCK2, RRAD, S100A4, SACM1L, SEC22B, SEC62, SLC25A11, SLC39A14, STAT2, STT3B, STXBP1, TMPO, TNS1, TOLLIP, TOM1, TPBG, TPP2, UBE2L6, VTN

Column: 41598_2024_75722_MOESM6_ESM.xlsx-DEPs_Rv_Vs_UI-ID
Genes (169): ABHD12, ACO1, ACTB, ACTN1, AEBP1, AHCY, AIFM1, AP1B1, APOA1, APOL2, ARFGEF2, ARHGDIB, ARPIN-AP3S2, ATP2B1, BCAT2, BCLAF1, BMP1, CCDC80, CCN2, CCT6B, CD59, CHP1, CISD2, CLEC3B, CMPK2, CNBP, CNN2, CNP, COG1, COL1A1, COL1A2, COL3A1, COLEC12, COPG2, COPS2, COXFA4, CSE1L, CTSZ, CXCL1, CXCL10, CXCL6, CXCL8, CYB5A, DCTN4, DEK, DNPEP, DYNC1I2, DYNLL1, EDF1, EIF4G2, EPS15L1, EXOC7, FBLIM1, FBLN1, FBN1, FKBP11, FLOT2, FNDC3A, GALNT2, GART, GBP2, GDI1, GPX8, GREM1, HCFC1, HMOX1, HNRNPH3, IFI16, IFIH1, IGFBP7, IKBIP, IL1B, IL36G, IL4I1, INF2, INHBA, ITGA11, ITGB5, ITIH2, LAMB1, LARP1, LETM1, LSM3, LTBP1, LYPLA1, MACF1, MAPK10, MAPK3, MCRIP1, MCU, MFGE8, MMP13, MRPS23, MYADM, MYL6, NEBL, NEK9, NFKB2, NID2, NNT, OCIAD1, OSTC, PCOLCE, PDCD5, PDCD6, PIGK, PIN1, PITRM1, PLA2G15, PLOD2, POGLUT1, PPIF, PPP2R2A, PPP3R1, PSMB7, PSMD13, PTK7, PTTG1IP, PYCR1, PYGB, QDPR, RAB18, RAB5B, RAB5C, RAC2, RAP1GDS1, RCN2, RHOG, RIGI, RNPEP, RPL22L1, RRAD, SACM1L, SBDS, SCARB2, SDHC, SEC22B, SEC61A1, SEC63, SEPHS1, SERPINB4, SLC25A4, SLC25A6, SRPRB, SRSF2, STAT3, STT3A, TFPI2, TFRC, THBS2, THRAP3, TLN2, TM9SF3, TMED7-TICAM2, TMEM43, TMPO, TMX3, TOLLIP, TOM1, TPP2, TRA2A, TSLIG3A, UAP1L1, UBE2I, UBQLN1, VBP1, VPS35, VTN, XPNPEP1
